Paper: PMC11899998
Source: Rummagene, which extracts columns of genes from supplementary tables. Genes are given as human symbols even where the study used another organism, and not in the table's order.

Column: ijms-26-02295.nxml-Table_1-Gene
Genes (30): ERBB2, MGA, SETD2, TNFRSF14, NBN, NCOR1, SDHA, TET1, BRIP1, MSH3, LATS2, FAT1, TMPRSS2, EP300, SPEN, EPHA5, MST1, BRCA2, TET2, PRKN, NOTCH1, ABL1, APC, MST1R, RNF43, FGFR4, PTCH1, PTPRS, ANKRD11, MAP3K1

Column: ijms-26-02295.nxml-Table_2-Gene
Genes (9): BCL6, MDC1, KDM6A, NOTCH2, LZTR1, INHBA, FANCG, TP53, CUX1
